Source: Rummagene, which extracts columns of genes from supplementary tables. Genes are given as human symbols even where the study used another organism, and not in the table's order.

Genes (21): ALKBH3 ALKBH5 BUD23 ELAVL1 GC HYCC1 METTL14 METTL16 NOP2 NSUN2 NSUN6 NSUN7 RNMT TRMT112 VIRMA WDR4 WTAP YBX1 YTHDC1 YTHDF1 ZC3H13
Column: 12943_2024_Article_2041.nxml-Table_1-Methylations

Genes (5): ALKBH5 CD274 CTLA4 FTO METTL3
Column: 12943_2024_Article_2041.nxml-Table_2-Target

Paper: PMC11188252
